Paper: PMC11649970
Source: Rummagene, which extracts columns of genes from supplementary tables. Genes are given as human symbols even where the study used another organism, and not in the table's order.

Column: JCP-239-0-s001.docx-1-Target
Genes (5): GAPDH, AXIN2, ACAN, MMP13, ID1
